Paper: PMC8488438
Gene lists read by software from the paper's tables and supplementary files (Rummagene). Names were converted to human gene symbols, whatever the organism studied; row order is not kept.

Column: fendo-12-705154.nxml--Gene_symbol
Caption: above conditions (Figure 3K). More details about the seven hub genes were displayed in **Table 2**  The selected hub genes in yellow and green modulesANGPTL4ACOT1HMGCS2PDK4DECR1SLC2A4HK2
Genes (7): ACOT1, ANGPTL4, DECR1, HK2, HMGCS2, PDK4, SLC2A4
